Paper: PMC10265985 (part 23 of 28)
Gene lists read by software from the paper's tables and supplementary files (Rummagene). Names were converted to human gene symbols, whatever the organism studied; row order is not kept.

Column: pnas.2300052120.sd12.xlsx-Granule-GeneId
Caption: Dataset S12 (XLSX)  Click here for additional data file
Genes (871): SPOCK2, CNTN6, RPL27A, SERPINB9, MYT1L, MIA3, C16orf95, STXBP5, AKAP6, LUZP2, AVIL, BANP, PIP5K1C, LSAMP, UBB, SH3KBP1, ATP5MG, ANKH, KIFAP3, RAPGEF2, KLRD1, TPCN1, UNC13A, AHCTF1, CRYAB, FTH1, C19orf38, MSRA, ERBB4, GPBP1, PIK3CA, KLHL32, UBR3, SPON2, OXR1, SCMH1, FEM1C, NR3C2, EHBP1, USP3, HNRNPA2B1, MYRFL, ADGRB3, KMT2E, RPL28, TASOR, MON2, MORC4, SHROOM3, PDCD6, DMXL1, PHF8, ABHD3, ERC2, GNG7, MGAT3, SV2B, PDIA6, RSRC1, ATOSA, SLC4A10, RUNX1T1, SPIN1, MSRB3, LARGE1, CAMK4, NKIRAS1, CPE, HSPA1L, MARCHF1, AHNAK, MICU3, AAK1, TPST1, FRMD5, KDM5A, CCDC171, USP48, ZNF33A, USP25, RIT2, RPL17, HPN, FMR1, NAALADL2, PAQR3, KIRREL3, VPS37B, SCN8A, TAFA5, FGF14, CACYBP, SNX31, SLCO1C1, DOP1B, SSH2, CACNA2D3, DSCAM, SUGT1, EPB41L1, CMSS1, SFMBT1, WNT5B, RIMS2, DGKG, YY1, KCNQ2, NEK11, EPB41L5, GPM6A, ARB2A, NTNG1, FGFR1, ANKRD36B, ATP2B3, CLVS2, SSH1, MINDY2, CDH2, DMD, HSPA1A, UBE2W, IRAK2, GCNT1, ABCA5, SPATS2L, FLNB, FAM171B, CHD9, SETD5, ATP1B3, CLIP1, GLCE, GPR75-ASB3, RALY, MOSMO, CFAP299, ADCY1, SPIN3, MTREX, PDE4D, NR4A1, BDNF, CDIN1, MRPL18, SPRED1, RELN, CDK6, LRRC28, RNF11, CRTC1, CCT4, MNAT1, ASPH, CCT2, TFDP2, ARMH4, KRABD5, EEF1G, PID1, CDYL2, ZNRF1, PHF21A, SLC2A13, ZDHHC11B, GPHRA, KIF1A, RTTN, NREP, CLSTN3, RAB3IP, NEBL, PPFIA2, ANK3, UNC80, MKNK2, MBD5, TLL1, STAU2, RPL6, PIK3C3, RPL15, EPHA6, KANSL1L, PAK5, SCUBE2, UBQLN1, FER, HMGB1, NUDC, ME1, DYNC2H1, VPS8, HIBCH, ARSJ, CA10, PCBP3, ADPRHL1, NALCN, FAT1, CDON, SLIT3, SLC5A3, YWHAG, RBM26, SKI, RNF13, FSTL5, GFOD1, CEP112, ZNF254, HIVEP2, LRGUK, UVRAG, MAP2K4, ROR1, BID, FUT9, ATP5F1B, PIK3C2A, ANKRD11, ZBTB16, SLC8A1, SGCZ, BICRAL, PNLDC1, CHL1, ZFAND3, HCN1, RABGEF1, JMJD1C, ALS2, HIKESHI, POU2F1, CFAP161, CACNA1A, DNER, ELAVL3, OLA1, CES2, CNTLN, DHX34, TASOR2, KIZ, FBXL7, RELCH, PTPN6, CRTAM, PTGES3, CRK, ST14, PDS5B, EXPH5, PWWP3A, CFAP96, FAM135A, MDGA2, RBAK-RBAKDN, GPHRB, KIAA1549L, MICU2, SLCO3A1, CCDC175, PATJ, PHTF1, PRAG1, RESF1, RRAD, OSBPL6, PACS1, HSPH1, SEMA4D, MAPK8, SMAD1, NRXN3, SLC36A4, SLC7A5, ZNF721, DYNC1I1, KIF13A, DGKE, BMPER, HSP90AB1, SUPT3H, CKAP5, WWOX, XPA, KCNH7, GALNT17, RPS6KA4, C11orf52, INVS, AFG2A, GCNA, DENND2A, IER5, PLPPR1, SEPTIN6, GRIN2C, ANKHD1, MCTP1, BAIAP2, STXBP5L, CADPS2, TNPO3, OPRM1, CCDC81, RPL21, FBXL14, STIP1, EFCAB14, ZCCHC7, ETF1, DNM2, SORBS2, POU2F2, WNK2, NUFIP2, DGKB, TCEAL9, ACBD6, NRXN1, UBE2I, RPL32, MTCH1, MYRIP, HSPA4L, MARCHF8, LRBA, HSPD1, TUBB4A, KCNJ6, DNAJC7, AOPEP, TSPYL2, KIF5C, PPP1R13B, ZNF638, PNPLA8, SGIP1, DLGAP4, TARS1, CCDC85C, MAML3, MTUS2, EIF2A, TCF25, JHY, RADIL, ZNF714, CERT1, CLU, UBE2QL1, OLFM3, MRTFB, SYT14, MTMR1, ZBTB20, CTBP2, CEMIP, FRAS1, ELMO2, PLA2G12B, NUDT22, WDR19, WDR7, OGA, MYO5C, DYNC2I1, CRY1, TAF15, DPYSL2, ADCY5, ARMCX5-GPRASP2, PRNP, RGS7, KLHL5, CTBP1, SKIL, MRTFA, MIB1, UNC13C, DERA, MRPS28, TCP1, RAB28, CDH18, CAP2, ITGA9, AMER2, NSD2, EGR1, HSPE1, GPR137C, XPR1, ZHX3, KIAA0408, CAPS2, FBXL4, PSIP1, PDE10A, CERKL, ASTN2, CDK14, UNC5B, GABBR1, SERP2, RABGAP1L, NUP88, PPP2R2C, YARS1, DOP1A, RNF144A, ETV5, NCOA2, SNAP23, CALD1, PCCA, SEPTIN9, AGAP3, ATXN10, MOB4, PLEKHA6, ZFAND2A, UBE2D3, DUSP5, EPB41, ROBO1, CDH12, TRA2B, PTK7, SACK1E, TAOK3, REPS1, MAML2, ACOT7, ANKRD12, HSPB1, RPL10, ZNF521, COP1, NEB, PTK2B, EPB41L3, XKR6, GARNL3, PRKACB, TCAIM, SNTG1, DCAF5, SLC12A5, HSPA4, ARHGEF12, SPRED2, RPL37A, ARL4C, ADAM17, CARMIL1, HSPA9, MSR1, LIMA1, PCNX2, NUCB1, EDIL3, SPATA7, CEP192, PCNX1, TTLL7, CNTNAP2, PPIP5K2, RNF185, GSE1, HSP90AA1, SENP1, RPS27A, HERC4, RPS11, GRK5, CBFB, CBLB, SRSF11, FNBP1, NPHS1, APTX, GNB5, GLCCI1, SGSM1, PTPRA, PDS5A, YWHAZ, TICAM2, HMGCLL1, PGK1, TLE5, GJC1, SEPTIN11, RAB21, CHORDC1, NSD3, INTS6, SEPTIN7, ANK1, FAM161A, PHF20L1, B3GLCT, JMJD6, ETV1, TMEM178A, PDE1A, DCAF6, SORBS1, HSPA6, HPRT1, RO60, TENM1, STPG4, WDR17, SH3BGR, DENND11, GRIN2A, CCSER1, ATP8A1, NRXN2, NAA16, ZNF83, ZFPM2, NGRN, PAPOLA, LHFPL6, CENPP, PKD2, DHDH, SEZ6, SH3BP5, ELOVL5, ZNF519, CLASP2, MPP7, DCAF7, TRIO, NOL4, GABRB3, APP, ECD, KCND2, PTPRJ, RECK, SEZ6L, CCNI, SAMD12, APPL2, ST7, EIF3H, LRRC23, CCDC59, L3MBTL1, KCTD3, ZBTB11, CDHR3, HDAC8, PAXIP1, DNAJB1, ZEB1, DNAJB4, GALNT9, MAP3K4, SCAPER, EML5, HERC3, REV3L, GABRB2, NKIRAS2, C17orf67, HIBADH, RB1, SNCA, NCOR2, TUT4, SLC4A5, CAMK2G, SLC66A2, LIMK2, VWA8, TPT1, MRPS6, RPRD2, TENT4B, OAZ1, PLEKHM3, EBF1, PURG, IGSF21, CD2AP, JADE1, PLCB1, CHLSN, BTG1, PDE3B, ARMC8, MKRN1, DIPK2A, RPS15, ZBTB46, SRRM2, ZCWPW2, NLGN4Y, C2CD5, SFMBT2, COBL, MYEF2, LRRN1, UBE2F, POLG2, MAPRE2, CCT8, TBPL1, ADAM32, ALMS1, AHSA1, BLTP1, DPP6, USPL1, RICTOR, NEDD4L, CHN2, SHTN1, GALNT18, NIPAL3, GPATCH8, DNAJA4, GFM2, EEF2, UBC, MACROD2, CERS6, PURB, CALN1, SLC38A1, TENM3, PPP2CA, TNRC6A, UNC13D, ASB3, CRADD, SCLY, RAB39A, RNF150, ANKRD36C, PCM1, TRHDE, RPS27, MMP24, P4HA1, SLC25A17, TIMM23B, ATP2C1, XKR7, TSHZ1, REV1, BMERB1, ANKRD36, TRPC1, STK40, KIAA1328, BAG3, TBC1D5, LGR4, ANKRD13C, CELF5, SYT2, CDH22, NKAIN2, NOP58, UBE2H, STK39, DIPK1A, ADCK2, TUBA1C, PHC3, SYBU, RASGEF1B, TMCC1, C1orf21, CEP170, LMAN2L, DHX29, PPIL6, DNAAF9, GOLT1A, CRACDL, RPS25, SPHKAP, PITPNA, ILRUN, PER2, IMMP2L, PRKCA, ADGRL1, TTC17, BAZ2B, NOL4L, ZDHHC17, TTC21B, CACNA1E, CDKAL1, FERMT3, TRIM67, KCNAB1, LMTK1, ZCCHC2, RPL13A, SDCCAG8, IPCEF1, ITPRID2, ARL15, SYN3, FHIP1A, HSPA8, SPEN, ACACA, MDGA1, CNTNAP4, KAZN, ITM2B, MKLN1, NRG2, SYT1, SBF2, POLR2J3, DLG1, NPAS2, FKBP4, NDUFB2, DNAJA1, ARID1B, RAP1GDS1, TEAD1, CNPY1, CCT3, SERP1, PILRA, FAM135B, FGGY, APC, PRKAG1, PIK3R3, HFM1, MNS1, QKI, GOLM1, HAUS2, TMEM178B, RORA, ADAMTS18, LIN7A, PLXDC2, CRB1, NMNAT2, KLHL25, INTS6L, FGF9, JPH1, NAA50, TMOD1, RPAP2, ADAMTS16, CACNA1D, DIXDC1, RBFOX3, MTCL3, HIVEP3, TBC1D8, KIDINS220, LARP1B, DPH6, CCSAP, CSMD1, GABRG2, SRRM3, PRMT8, ANXA11, TBCK, GIPC2, KCNIP4, MPDZ, ZNF680, TMPRSS9, SPIDR, PPID, DLAT, FREM1, FOXK2, GABBR2, MYO1D, NUAK1, UBE2R2, VAMP8, RPS6KA3, MPHOSPH8, R3HDM1, SEPTIN2, PTPN4, RANBP17, JAM3, RAB6B, ZNF385B, PPP1R9A, CBL, IMMP1L, ATP6V0C, PPIP5K1, KTN1, CNKSR2, SH3GL3, TSC22D2, PDE3A, NPTX1, DNAJB6, NRG1, COL19A1, DOK6, LURAP1L, ITFG1, NRIP1, XPO1, ELAVL2, HSPA1B, CHST8, MAP2, ANKRD28, LINGO2, UBR2, TMC2, RAI1, DCLK1, GRIK2, HNRNPU, NKTR, IGSF9B, CLTC, CCT6A, TRMT9B, PLCG2, SUMF1, RPL26, SMYD3, POLR1D, SNX3, FXR1, CIT, ICA1, TECR, CAMK1D, HPCAL1, NACA, PPP3R1, SELENOW, LINC02798, NKRF, GALNT2, ADNP2, CRPPA, ANP32A, ST13, MORF4L2, FAM13A, HERC1, NR1D2, EIF5, SYNPR, SPON1

Column: pnas.2300052120.sd12.xlsx-Bergmann_Glia-GeneId
Caption: Dataset S12 (XLSX)  Click here for additional data file
Genes (1028): PWWP3A, SLC33A1, RGS2, FARP1, FAM107A, NUDT9, ZMAT1, FRMPD2, BCAS2, SLC38A1, TLE3, BTBD3, KIAA1755, FKBP4, EXOC1, PRICKLE2, ATP6V1A, MCF2L, JDP2, PHYHIPL, HMBOX1, COG6, CREBRF, DCLK1, ESD, AFG2A, CCT4, AGTR1, FBXL17, ENAH, ZFAND3, DNAJC7, SH3GLB1, ERBB4, PDZRN4, UBE2D3, TBCK, URI1, TUBB2B, PGK1, UBQLN1, BCKDHB, CHD6, CCDC81, DDR2, CLASP2, KIAA1671, NCAM2, PDXK, CD81, KCNQ2, CTNNAL1, SESN1, NTM, NUCB1, FAM107B, CLK1, CRYZ, OSBPL11, SRP9, TRPS1, SCARA3, PAG1, MAP2K3, DYM, CABLES1, TCP1, RAD51B, CCT5, ASPH, TBC1D2, MAGI2, PJA2, CAP2, SCFD2, GCDH, NUCKS1, EN2, EXOC4, ELOVL5, BBS9, CRYL1, IPO7, SAMD4A, ZNF608, CPEB4, KTN1, ITGAV, ENHO, ZNF280D, PRX, LARP7, ACSL4, AGBL4, RTN3, LRBA, CHORDC1, ZBTB16, SMAD2, SLCO1C1, STAT3, KANSL1L, SERPINH1, NUMA1, PPP1R9A, IMMP2L, CFAP54, CCT2, TANC1, CEMIP2, BACE2, ACSL3, SCD5, TET3, NBEA, SGCE, FRMPD4, SCAF4, IGSF11, AOPEP, ZC2HC1A, AKAP10, ZFAND2A, TBL1XR1, MRPL18, UBE2B, ARHGAP31, TENT4B, RNF144A, TASOR2, FAM135B, ST13, ZC3H6, AGL, RO60, MAPK4, ATF6, AIG1, ACYP2, GIPC2, SRSF11, TAF15, MARCKS, ITGB3BP, GPM6B, SLC7A5, PURG, PARVB, ST3GAL5, CSRNP3, TNRC18, GPHRA, ARHGAP35, PPFIA1, FAM181B, TJP1, ATF3, CSMD1, FBXL4, DYNC1I2, LRRN3, SLC39A11, DIPK2A, USP40, PGCKA1, YTHDC1, YY1, ADAMTS9, NME7, LARP4, SIK3, KLF12, AUH, RERG, SLC25A53, HSPB8, CRY1, PCDH10, THSD7A, TENT5A, MLYCD, ANKRD11, CCDC88A, SLC9A9, TASOR, STX8, CACNB2, NPAS3, CGAS, LRRTM4, ITGB4, FAM168A, SEMA4A, ARB2A, C1orf226, TRAPPC9, HSPA4L, FNBP1, HIKESHI, SEZ6L, CNDP2, ACER2, RGS12, ANKFN1, PPP3R1, AHCTF1, RPS6KA2, CLYBL, TRA2B, SGK1, CAMK2D, SCRN1, USP6NL, ATP5F1B, AEBP1, MYO10, RAB12, MRPS6, IFRD1, HSD17B12, TBPL1, BTBD8, SPECC1L, APP, PEA15, TNNI3K, KLHL25, MARK3, FGGY, SCN3A, ARMC2, ZNF292, TOM1L2, PMVK, NOL4, HEPH, TTC17, MLLT10, HSPA6, MBOAT7, DNER, CCDC59, PRXL2A, SLC4A4, RAMP1, SPMAP2L, PTN, PREX2, NAMPT, DKK3, EWSR1, ZNF24, PPID, PARD3B, CBLB, DCUN1D1, SELENOM, DNAJA1, NRIP1, RAB6B, DECR1, STOM, TOGARAM2, NBN, MACF1, SERPINE2, GATAD1, MKLN1, BID, ACTB, SFPQ, LRP4, CMSS1, ZNF680, HSPA1L, NOS1AP, COPA, DNAJB2, PSIP1, USPL1, GALNT18, COL5A3, CEBPD, NAA16, TIMP4, CRADD, FARS2, GHR, PRR12, ZNF808, ETNK1, TRIO, METTL15, FGFR2, POLG2, CNTRL, ANKRD37, PLSCR4, MTSS2, SGK3, FGF14, HFM1, SLC25A13, TBC1D14, DIXDC1, MAPRE2, ATP1B2, TOB2, STAT2, GABRG3, AKT3, PSD3, IER5, RAB21, VSIR, LMNTD1, NAV1, DOCK5, AGAP1, OLFM2, MEF2C, UBXN2A, WDPCP, KREMEN1, DIPK1A, SRRM2, SETBP1, APCDD1, HNRNPA2B1, PSME4, SHROOM3, DYNC1I1, RUVBL2, RORA, CACYBP, INTS6, SGCD, TACC1, ALMS1, NCAM1, HSPA1B, SERPINI2, SCAPER, QKI, PPP4R4, CEP112, GAPDH, PDLIM3, HSPH1, PDE6D, PRKCQ, NFAT5, ADGRL3, CCT3, NEFM, ENTREP1, TCP11L2, SORT1, CREB5, WFDC1, ABCC5, OFD1, CTNNB1, RCOR3, CLASP1, NEDD4L, TARS1, ANGPT1, TBC1D2B, IQSEC2, BBOX1, GRID1, GABRG1, KIF1A, GADD45B, PDZRN3, NAALADL2, TUBB2A, MOB4, SMC5, CCT6A, PAPOLA, FMR1, KCNIP1, EFNB2, MAIP1, RANGAP1, ELF1, WNK1, BBS2, ARHGAP5, NTRK3, TIPARP, GRID2, RSRC1, LRMDA, PLCH1, FNIP1, SOX4, INVS, APC, CCDC144A, PDE5A, IRAK1BP1, NSRP1, PIAS1, NR3C2, DPP6, SH3KBP1, EFHC2, NCEH1, SLC20A2, MARCHF6, OAT, FBXO11, EIF2B5, PRELID2, GPCPD1, SUMF1, S100B, MAFB, HNRNPDL, STK40, EPS15, JPH1, ABHD3, ADD3, SOX6, SEPTIN7, GRM7, ENOSF1, BAG3, PRLR, LMO3, C3orf70, DHDH, NKTR, HMGN3, TOP1, PHYHD1, KLF15, SYBU, STK33, SPRED3, FAM117B, RHEB, SLC5A3, TPTEP2-CSNK1E, RHOJ, XPO1, CDH20, IFT74, SUPT3H, ACOT7, ZHX2, XXYLT1, SLC39A6, TP53BP2, GRAMD2B, SGMS1, MORF4L2, ATP2C1, ZRANB2, MOB1B, VWC2L, SVIL, RBM3, MYH9, RTN4, ITPK1, LSAMP, EMID1, TMOD1, FMNL2, SOD1, PAPPA, JMJD6, LIFR, PCSK5, MT2A, R3HDM1, FAF1, MOB3B, EGLN3, UBE2H, CCDC171, MYO6, ETF1, PTPRG, HNRNPU, KPNA4, TEX9, TAOK3, NIBAN1, STIP1, SLC4A1AP, EPS8, SLC7A11, DCAF5, MED13L, RASSF8, LATS2, MAP4K5, GLUL, HSPA8, HMGCLL1, USP47, PDLIM5, BMAL1, SDK2, SNTG2, DNTTIP2, FGFR1, PRNP, PCBP2, SRGAP1, TSC22D4, ZNF771, DNAJC1, ID4, ARID4B, HIBADH, SQSTM1, LEPR, ARHGEF10L, NUDC, PRKD1, IL33, INTU, SETD5, MISO1, MKNK2, LAMC1, DNAJA4, PATJ, DIRAS2, PPP3CA, SMARCA2, SAMTOR, MAGI3, RELCH, RAPGEF2, ANKRD36C, POLA1, SEC14L1, KIAA0408, MMP16, OSBPL3, PROX1, HILPDA, MYLIP, GFAP, TTYH1, HSPA1A, ZNF91, CLIP2, GIGYF2, UBB, ANKRD36, SMYD3, SDCCAG8, CRIM1, TAFA5, RAP1GDS1, UAP1, LPP, EBF1, JAG1, KCNT2, LSMEM1, DGKG, ZNF83, SH3BGR, SYNE1, CLIP1, SUCLG2, TSPAN5, TRAK2, SLC35D4, PLOD3, RGS4, GNG12, PEAK1, RBMS3, IKZF2, DPF3, RERGL, EZR, NFKBIZ, GPBP1, RNF13, PAQR3, MLF1, MPDZ, GYS1, FHL5, TAB2, EIF5, CACNA1C, TPM1, G0S2, RPAP2, RYBP, ALDH1A1, LDLRAD3, SOS1, ARSJ, SESN2, ID2, FOS, RNF11, ALDH1L1, RRBP1, ZBED5, CSNK1A1, TCEAL9, PLOD1, NEGR1, DENND5B, CCDC102B, HES5, FOXP2, AP4B1, PCF11, SLC10A7, RFLNA, MCC, ELAVL3, SOX9, SUGT1, TSPYL4, GPM6A, GYG1, HSPB1, MAP2, MYH14, HDLBP, LSM6, ASCC1, BCAS3, PON2, LRP1, CCSER2, FNDC3B, ATP6V1C1, PLCG2, TMPRSS9, SLC25A33, NBPF26, CPQ, GRK3, UVRAG, GLS, RBM33, ZHX3, RNF152, MID1, PLCD1, FBXL14, ARHGAP6, UBC, IL17RB, CHLSN, NUBPL, HIPK1, TPT1, ARID5B, ITFG1, MTM1, MAP1A, REV3L, SLC39A14, ANKH, GDAP1, BANP, HIF3A, DNAJB4, DCC, LRRC23, KLF9, PTCH1, RORB, MGST1, MRTFA, RABGAP1L, RAB4A, PRDM5, CKB, CCDC14, LAMA4, DCLK2, MYEF2, APLP2, CERS6, PHF3, GJC1, KAT2B, PTPA, NEO1, ABCA8, PTPN13, USF3, NOP58, RAB39A, FKBP5, CWF19L2, TMC4, TCF12, KCNE4, NKAIN4, HSP90AB1, GABRB1, CERT1, CAPS2, KCND2, ANKDD1A, SREBF1, BCAT2, TBC1D5, ZNF800, RFX7, ANKRD36B, NPL, MAP3K5, EXOC5, ADAM9, DCP1B, ARMCX5-GPRASP2, LARGE1, LRRC3B, GNAS, NLGN1, AGO3, PRKACB, MRTFB, MAML3, YWHAG, HSPD1, DYNC2H1, CRB1, FAM227B, WHRN, SIPA1L2, HERC4, CHRNA5, TTN, UBR1, CRYAB, CSMD2, ATP13A3, RSBN1L, UGGT2, LRRN1, ATXN10, LONRF3, TTC28, LDB2, PPP1R15A, FYN, RGCC, KITLG, KDM5A, CYRIA, EFHC1, UBE2D1, HIVEP1, CLK3, GPN1, ACSS3, RBFOX2, DPYSL3, CCDC7, CRPPA, MAPK8, AMER2, GFPT2, FTCDNL1, STXBP4, PLOD2, STPG4, HUNK, WDR70, IARS1, SYNJ2, HIBCH, PCDH17, CSRP1, FILIP1L, SNX3, TNRC6B, MBNL2, PIP5K1C, XBP1, ANKHD1, NFKBIA, MARCKSL1, SMAD1, CHD1, LIMCH1, TBC1D1, KAT6B, DCAF7, DNAJB1, STX6, TRIQK, NCALD, LONP2, TCF4, RPS9, HMGB1, MARCHF1, LIMS1, MIB1, YARS1, ALG14, OGT, H3-3A, COLGALT2, FMNL3, MALRD1, ADGRV1, CIT, DNAJB6, CBFB, EFEMP1, PKP4, BNIP3, TPCN1, ERCC6L2, DPH6, ANKRD42, CNN3, GCNA, ZNF98, SMAD9, EEF1G, RBAK-RBAKDN, GRIK1, DYNC2I1, NKRF, PDE10A, MCU, TSHZ1, COX5B, STK17A, SHISA6, HEATR5A, RANBP2, ALDH6A1, HSP90AA1, KCNQ5, ADK, HES1, SND1, RHOB, PRKD2, ICA1L, LAMA2, LRRC7, SEPTIN9, FSHR, NFIA, AP5M1, KIAA1328, VAT1L, PTPN4, ZNF704, MBD5, AHSA1, ZNF516, BRD2, ABI1, MFN2, PGAP1, TSC22D2, GLI2, LHFPL6, ABTB2, STARD13, SLC38A2, NUFIP2, HIPK4, KCNMA1, C2orf69, CACNA1D, PTGES3, TET1, TRPM3, FREM1, AFF3, MCL1, PRKN, TEAD1, HEPN1, CDC14A, RICTOR, USP3, HNRNPH1, ST6GAL2, BAZ2A, PAQR8, ARHGEF4, PPP2CB, FMN2, ACACB, DDIT4, CEP128, SUN1, MAP4K3, ADHFE1, FREM2, ATP9A, WDR49, RUNX1T1, PCDH19, FAM13C, SCMH1, FAM110B, OPA1, GPHRB, PNLDC1, NR4A3, TDRD3, CAMSAP2, TXNIP, LMBRD1, NFATC3, TERF2IP, ATE1, NALCN, EIF4A1, MYRIP, ABCA6, MYO9A, METRN, RALGDS, DOP1A, ZNF254, TUBA1A, KDM2A, SEPTIN4, SLC18B1, RNF10, TCF7L1, RBL2, CHPT1, MTCH1, NR4A1, SGSM1, TMEM144, PELI2, SPATA6, PPP2R2B, JAM3, ZNF248, LGR6, NOP56, VWA8, NAA50, WWOX, UBR2, GASK1B, PPP1R1B, ESRRG, DHFR2, ATP1A2, PLPP1, B4GALT5, VAMP2, TECR, SORBS1, FTO, GATAD2A, APTX, JARID2, P4HA1, ZBTB11, DNM3, PRCP, OSBPL1A, TSPYL2, GATM, MAX, GPR75-ASB3, JUN, NCOA3, ACSBG2, CLDN10, PIBF1, SAV1, ZNF701, RABGEF1, RFX3, TRIM26, RYK, IRS1, TMEM106B, YAF2, FER, ATP2A2, ALKBH5, TNFRSF19, CPNE8, ERRFI1, ARHGAP21, DPY19L3, FERMT3, HSPA4, IDH1, HSPE1, UPP2, NID1, ADCY2, SESN3, ASAP1, TRA2A, MXD1, PCSK6, ANAPC16, PLEKHG4B, SLC25A18, CREM, FXR1, BMS1, ACTG1, HS6ST3, ROBO2, HSPA9

Column: pnas.2300052120.sd12.xlsx-Astrocyte-GeneId
Caption: Dataset S12 (XLSX)  Click here for additional data file
Genes (973): RNF19A, FKTN, BBS9, HIF1A, TSHZ1, ZNF91, BMPR1B, GHR, ANKRD17, KIAA1328, KREMEN1, CLASP2, BTAF1, MBD5, PHKB, MCC, CASK, ZNF407, MICU3, ATP5F1C, IFT88, NGLY1, OLA1, XRCC5, STON1-GTF2A1L, DST, EXOC6, NHSL1, PIAS1, RPL34, BICRAL, MTMR1, GPR75-ASB3, ARHGEF10L, ZC2HC1A, INVS, GALK2, SESTD1, RPL8, HSPA8, HIF3A, GREB1L, PSD2, MAP1B, P4HA1, DBI, ANO6, PHF3, SEMA6A, RPS27A, FKBP5, MROH7, AMER2, CSMD2, SPACA6, TAB2, FARSB, PJA2, TCF25, FOS, POU2F1, MTERF4, UPP2, ARB2A, ENOX1, GNPTAB, TIAM2, CNTLN, ATXN10, UGGT2, STRIP1, TTC17, SEMA4B, CLIP4, NAA11, IL17RB, OSBPL11, TMEM116, SASH1, TNFRSF19, ABR, RAPGEF2, MMP16, CABLES1, CTNNB1, ARID4B, TAOK3, SSH1, FBXL17, PAPOLA, PTBP2, TMEM144, CSGALNACT1, ZSCAN5A, ZMYM2, ZNF609, CLK1, WDR73, OXR1, NTM, MTX2, LIMS1, NAA50, ZMYND8, SYNE1, SF1, APH1B, CHORDC1, ASTN2, SH3BGRL, CHPT1, UBE2E3, ZNF736, MAPRE2, OSMR, ALDH1L1, GPD2, GLS, MYBPC1, TRPC4AP, SPEN, COXFA4, NME7, DNAJB1, DNM2, DECR1, SOS1, NT5C2, HNRNPU, MOB4, APP, CDC14B, GRIK3, C1S, KNDC1, COL5A3, ABAT, GALNT18, NID1, MTMR9, DENND5B, OPHN1, OFD1, SNAP23, CDH23, SPAG1, ATP1B2, B4GALT5, OLFM2, ASAP1, MIA2, RPS27, CD99, ZNF568, ZNF608, LRBA, NR2C1, SERPINI2, USP47, CRYAB, PIGN, GNAL, EPC1, GOPC, NUDC, IREB2, HIP1R, HEATR5B, ZNF708, SBF2, LAMA4, EPS15, PALLD, GPBP1, LMO3, SH3BGR, DNAJB2, DCAF6, GOLGA8A, CNN3, CALM2, GABRB1, NEDD4L, RPL30, SMAD2, KCNMA1, MGST1, SGK3, RPE, RPL24, DTNA, ERLEC1, PTPRZ1, RDX, LRRC23, C2CD5, GRAMD2B, MEGF10, LANCL1, ARMC8, VWA8, WDPCP, LIN52, CDH20, CAMK2G, EFEMP1, MTCH1, NOP58, TLE1, HNF4G, TENT2, IKZF2, LRRC1, STK17A, MACF1, ZFAND3, MAOB, CPXM2, FAM168A, CYRIA, SLC25A12, WWTR1, PLPP1, RPS18, SMARCA2, SUCLG2, STAT3, FBXO11, RBM33, BARD1, HFM1, TJP2, CAMK1D, GRM5, LFNG, RFX3, RPL21, RPL12, RUFY3, PHKG1, SETD5, PTPN4, CCNY, STK33, TSC22D2, TGFBR3, ZFP14, ACOT11, RALGPS1, PAM, EHBP1, CC2D2A, PARP6, PLCB4, HSPB1, LRRC7, MTA3, GRIA4, UNC80, HIVEP2, DNAJA1, SCFD2, ESRRG, NKTR, HSPE1, ZHX2, ITPKB, GRIK4, CWF19L2, PRELID2, FBXW4, CCDC7, MTM1, STEAP2, LRP4, KIF2A, PCSK6, CAND1, FAF1, TCF7L2, CADM1, GSK3B, PLEKHM3, GRIK1, AGBL1, MIB1, MYEF2, PDE4DIP, PRKN, ZNF326, HSP90AB1, RNF213, SLC22A15, RILPL1, SLC25A33, ASCC3, RPS3, ELF2, KLHDC1, HELZ, FXR1, HSPA6, ATAD1, RPL38, IGSF11, PDE5A, PPP4R4, FMNL2, UBR4, HSPA1A, PDLIM5, PDGFRB, SLC35D4, NKAIN2, SPATA6, COMMD10, PPA2, DNM1L, HSPA4, BRD10, SMYD3, SLC6A1, VPS13B, CCDC14, DCLK1, METTL15, ANGPT1, SLC4A4, HOPX, CAPS2, PEBP1, ANOS1, BMP2K, TBC1D5, CCT4, ZNF280D, MTMR3, CD47, BACE2, RNF182, GIGYF2, KLHL25, CLVS1, USP54, RPL10, ELOVL5, XPO4, BAG3, AKAP7, FGF14, SGCD, SNRNP70, SSBP2, RERGL, RUNX1T1, MAP4K3, DNAJB6, RUVBL2, SOX5, RSRC1, SLC18B1, CKB, SORT1, TRIM24, DKK3, PCBP2, RNF13, LPP, PPP1R15A, SYBU, RICTOR, ZEB1, HES4, SEPTIN4, NIPSNAP2, RPL32, FTCDNL1, AQP4, SQSTM1, LARGE1, AKT3, PHYHIPL, SLC16A2, SCAPER, EPM2A, DYNC1H1, PCDH7, ETFDH, PLEKHA7, MFHAS1, SLC38A1, GSTA4, SMAD1, HSPA1B, HDAC4, UBE2D3, EFR3B, STK40, TMC4, SSR3, PDZRN3, ATG2B, USP33, PDE4B, PCDH9, PRKACB, HILPDA, OPA1, RGS6, ATP2C1, FBXO9, CNOT2, JARID2, C3orf70, CHLSN, SMC5, PEAK1, LTBP3, GNAQ, ARHGAP5, NACA, LIFR, ZNF441, GRID2, GYS1, SPAG16, MGA, MAP7, HP1BP3, ZMYM4, PARD3B, MTERF1, EXOC4, PCSK5, UBB, HMGN3, NDUFV1, RAB2A, ELP3, CEP128, GPR107, CEP170, SNORC, COL27A1, SPIN1, ZYG11B, DNAJC13, PDZRN4, PAQR3, HUWE1, GPAM, KDM5A, TBC1D1, BRINP3, WLS, TET3, KCTD3, MYO9A, TTC13, TERF2IP, SLC25A40, NUCB1, ENTREP1, MTSS2, CHST11, RPL26, UBAC2, USP24, DNAJA4, CRIM1, RPL27A, GPM6A, PARN, CBFA2T2, NAP1L1, MYRIP, TRIO, HEPH, RASL12, SUMF1, WRN, XYLT1, REV3L, KAT2B, LARP4B, DCAF5, JAKMIP2, CFAP69, SESN1, PPP1R9A, ABHD3, RPLP2, OTUD7B, ABHD18, SPTAN1, PPP2R5C, FXYD1, TNNI3K, DHDH, QSER1, OSBPL1A, NCAM2, NRIP1, NOVA1, HSP90AA1, UBC, SAFB2, GLYATL2, RPL23A, SORBS1, LRRC3B, UBA5, WDR17, MIA3, EPB41L2, GIPC1, ZFP36L1, AGBL4, MORF4L1, ZNF529, ARRB1, TMEM117, LIMCH1, SEPTIN7, ESYT2, MYO10, ZHX3, PCLO, LDHB, SLC25A18, METTL2B, ERBB4, ISCU, SLC7A5, GNG12, ZNF438, HMG20A, RYK, AHCTF1, RNF144A, VAV2, DYM, ZRANB2, CPNE3, PPP2CB, TRIM26, IL17D, RSU1, CLYBL, PLA2G4C, PHACTR4, NAPEPLD, MIPOL1, PRNP, LDLRAD3, SCMH1, KAT6B, DCUN1D1, TMEM260, CALD1, FAU, WSB1, CCS, ABI1, UQCC1, REPS1, SPOCK2, PRDM5, LRP1, FMR1, TEAD1, SESN3, MMD2, ZFPM2, SLC5A3, TSEN2, CFAP44, ZNRF3, SPATA7, RORA, ATG10, DAAM1, MID1, MT3, ACIN1, ZFR, ATRN, SLC24A4, HSPB8, MNAT1, ZNF532, TRPS1, NAV1, NFKB1, R3HDM1, APC, FAM184A, MAP3K5, EEF1A1, DPP7, LYPLAL1, PPP3CB, SPRED1, BBS2, IMMP2L, RBM26, GRM3, RPL6, FGFR1, TAFA5, SOX6, ITGAV, EIF4G3, KATNAL1, ZNF248, TARS3, ANO10, TRAF3, HS2ST1, HDLBP, WDR41, ADCY2, ACYP2, ZNF148, MYO15B, NFIA, PPHLN1, UTY, TRAPPC8, NCOR2, KTN1, SDC4, NARS2, LSAMP, MAGI3, DHX15, TSG101, VPS50, FGFR3, B3GLCT, PPP2R2B, MRPS6, CPQ, SLC9A9, IFI44L, SLC25A13, ZCCHC7, ZNF117, FAM169A, CCDC82, FAM149B1, ERP44, BRD2, MBNL1, KAT6A, SERPINH1, ZNF83, DLG2, DMTF1, MAPT, RASA1, MKLN1, GNAS, RPL22, PLEKHA6, SSBP1, GFPT2, CNOT4, WAC, G3BP1, NUFIP2, NADK2, CSTF3, CRY1, RPL37A, MARCHF3, PCNX4, CUL5, HSPD1, FAM181B, STAU2, PKIA, COPA, ANAPC16, AKAP10, SUPT3H, EMC2, HMGCLL1, INTS6, CNIH3, PNLDC1, OPLAH, KLHL20, GPHN, CMYA5, CAMSAP2, MAX, PUM2, ANKH, IFT43, COX11, RPS6KC1, RPS16, YAF2, CASD1, GABRG1, RABEP1, CEP112, SCFD1, ELOVL6, ZNF254, UBR3, SMARCC2, TMEM245, FARP1, ZNF680, PSMG4, CPEB2, LSM6, CERS6, FAM120A, HIBCH, IFRD1, URI1, HERC3, MBNL2, DYNC2LI1, ATR, PROX1, DPH6, ACSS1, DDR2, ST13, KANSL1L, RETREG1, ZNF516, REV1, ZNF718, CACNA1C, ASPH, CBLB, RPS8, SDCCAG8, PHF20L1, COG6, SLC7A2, YTHDC1, KIDINS220, RPS21, RIMKLB, ZNF714, RPS13, HMGB1, CCDC171, PURG, GAPDH, FGD4, EVI5, ANKRD36B, ICA1L, TTC14, JAZF1, ADK, ELP4, STUM, ATP10B, FBXL4, USPL1, EXOC6B, RANBP3L, PLSCR4, TBL1XR1, ETNPPL, GRID1, BCL2, PON2, KCND2, ITPRID1, CCPG1, RNF130, THUMPD2, SMURF2, HSPH1, SPPL2B, RNF111, EEF1D, CSRNP3, RPS15A, ALDH2, MCU, SGCE, HIBADH, PCDH17, ALDH1A1, KLHL32, TPD52L1, ACSS3, CCDC88A, TECR, MFF, GDAP1, SRSF11, PLEKHH2, CARF, ZNF652, RPL3, NIPBL, WWOX, TOM1L2, RPS25, LMBRD1, ANKRD13C, CACNA2D1, TRPC1, GPC6, CCDC91, WHRN, DOCK5, WDR49, RANBP9, ZRANB3, NEGR1, SH3GLB1, IQGAP1, OSBPL3, KCNQ5, RFTN2, CREBBP, MED13L, PHACTR3, HNRNPA2B1, RPS3A, CP, ATP5F1B, VTI1A, GALNT7, IQSEC1, FRMPD2, IER5, PAN3, RGS2, LPIN1, GALNT13, UST, PWWP3A, CEP43, BOC, COLGALT2, ANKRD36, NR3C2, TMOD3, RABGAP1L, KDM2A, DNAJC1, MAP2, TRIQK, APLNR, ATP9A, NFAT5, PLCB1, FBXL5, KIAA0825, SLC7A11, IBTK, MAPK8, RPS6KA2, CRLF3, SERPINE2, PCCA, RGN, SLC6A11, NPAS3, UBXN2A, GATM, MYH14, IMMP1L, CST3, RGL1, PPP3CA, LAMA2, SEC14L1, BCKDHB, CNTNAP3B, MLLT10, SFPQ, NTRK3, UBE2H, PRICKLE2, NLK, TMPRSS9, TBCK, NFATC3, CLU, STIP1, NAA16, QTMAN, POT1, RPL11, CACYBP, JUN, ZNF84, CAMK2D, ASCC1, TANK, SLC10A7, TNS1, NDRG2, RAP1GDS1, KIF1A, RPL19, ESCO1, PLOD2, ZNF292, PGGT1B, TRA2B, RFX7, SLC8B1, CDKAL1, PTGES3, APTX, CACNB2, ATE1, HTRA1, NFASC, KDM5B, CDH2, TTC28, WDR70, NAALADL2, FKBP4, SHISA9, FER, DNAAF11, KHDRBS1, ZNF207, RAPH1, GOLGA4, AUH, AGTPBP1, DIXDC1, POLA1, SRP14, HSPA9, TMEM135, ACSL3, PGK1, ZMAT1, SUGT1, PRKD1, HSPA4L, LCAT, MDFIC, SUCLA2, ADD3, TBL1X, MGMT, IARS1, TANC1, ANKRD28, STARD3, GABBR1, ITFG1, VPS54, AP5M1, GNG7, TJP1, KANK1, FAT1, SIK2, USP9Y, RBFOX2, MAGI2, ABCC5

Column: pnas.2300052120.sd12.xlsx-Oligo-GeneId
Caption: Dataset S12 (XLSX)  Click here for additional data file
Genes (141): MCU, FOS, DNAJA4, TLE4, IL17RB, ATP2C1, RABGEF1, HSP90AB1, SEPTIN7, NCAM2, KCNMB4, NRXN3, HSPD1, FCHSD2, PLAAT3, PTGES3, WWOX, PPP1R15A, CPEB1, BRD2, KLF9, HSPB1, PROX1, LAMA2, HSPA1A, SESN3, PIP4K2A, ARAP2, CCDC88A, NKRF, MORF4L2, CTNNA3, NAV2, EIF5, GYS1, P4HA1, ADAM10, ZNF83, GPBP1, ERBB4, HNRNPU, CTNND2, RGCC, MOB4, CERS6, SPOCK1, PTK2, MTCH1, DIPK1A, CACYBP, ANK2, SEPTIN8, TACC1, HSP90AA1, RELCH, ZBTB20, PALM2AKAP2, EFHD1, SMOC1, TRIM26, FNIP1, HMGB1, FRMD5, CTTNBP2, HSPA4L, MAP1A, ZBTB16, APP, ASAP1, PLCG2, NUDC, KCNAB1, SHTN1, CHORDC1, RUVBL2, ARMCX5-GPRASP2, FKBP5, CAMK2D, DYSF, ELOVL5, CDC42BPA, DHDH, FKBP4, HSPE1, IER5, HSPA1B, SVEP1, AHNAK, ZNF652, DNAJA1, SPMAP2L, DNAJB6, ENOX2, UBL3, SEPTIN4, POU2F2, RASSF4, TENT4B, AOPEP, BAG3, TAOK3, FMR1, HSPA1L, IKZF2, ABHD3, USPL1, UGT8, ITPR2, MAP2K4, TMEM144, PDE1C, SGK1, BBS2, CCT4, NPAS3, YWHAG, ADAM17, CERT1, RTN4, ATP5F1B, ATXN1, CHRM5, TET3, NFAT5, PPP2R2B, CPEB4, FMNL2, DPYD, BCL2, TANC1, HSPH1, STIP1, TAFA5, SGCD, CLK1, DOP1A, IL1RAPL1, SLC39A6, DNAJB1, HIBCH, AHSA1

Column: pnas.2300052120.sd12.xlsx-OPC-GeneId
Caption: Dataset S12 (XLSX)  Click here for additional data file
Genes (272): PCDH9, OSBPL1A, ZFPM2, RGCC, MRPS6, FMR1, NR2F1, MARCHF1, SPTAN1, ARB2A, HEPN1, CHORDC1, MFF, STK33, DECR1, BPTF, DYNC1I1, SORBS1, RBL2, GRIA4, MED13, ADGRL3, SLC5A3, KTN1, NAA16, APOD, USP54, SH3BGR, HMGB1, NR3C2, HLA-C, CD47, CMYA5, SGMS1, DST, CD81, FAM89A, GCNA, SASH1, LRFN2, PRRX1, KAT2B, MIB1, DGKB, MAGI3, DNAJB1, MMP16, SCG3, SGIP1, ANK3, ZBTB16, MTMR3, ZRANB2, CWF19L2, CLASP1, HNRNPU, B3GAT2, USPL1, AIG1, CRYAB, SERPINH1, MAPK8, TUBA1A, AHCTF1, HMGN1, NRCAM, PPM1B, PLLP, DNAJA1, ADAMTS17, TANC1, FAR2, PTPRD, HERC4, AHSA1, SGCZ, ADCY8, CMSS1, PTGES3, TET3, HLA-B, MCU, PDZRN3, SMARCA2, BEND4, GPHRB, HLA-A, TENT4B, IFIT1, PIK3R1, UGT8, PDS5A, RANGAP1, CACYBP, FAM221A, HNRNPDL, HIBCH, ATP1B2, MOB4, B3GNT7, ZNF708, PLEKHH2, HSP90AB1, NOP58, PRKCE, STIP1, TSC22D4, S100B, CLASP2, QKI, P4HA1, MEGF11, CERS6, PLPPR5, CHD2, NFKBIA, CD9, SPARCL1, LRRN1, HSPB1, TAFA2, HSPA4L, GAPDH, PTPRE, CNTN1, ITGB3BP, SLC7A5, ZNF516, UBR2, GIPC2, IKZF2, CRISPLD2, TUBB2B, ARGLU1, SAMHD1, DDIT4, HSPH1, PDE5A, ACTG1, RELL1, HSPA1A, FTCDNL1, SMAD1, MAPT, NFAT5, B2M, BACE2, KIZ, GPBP1, NCOA1, HSPD1, GRIK2, WSB1, MAP4K3, ACTB, LRP1B, ANKRD10, MSMO1, CAP2, ST3GAL6, PAPOLA, HSPA1B, MDGA2, MTSS2, XPO1, C1QL1, KCNQ2, IRF9, CCDC59, ZFYVE9, HSP90AA1, MGLL, PARP9, HIF3A, TRIM26, SETD5, RALYL, FSTL4, CDH10, TMED10, CAMSAP2, ATP2C1, EEF2K, SAMTOR, ST13, DNAJB6, ZDHHC2, PRKD1, OSBPL3, MYRFL, HSPA9, KANSL1L, APCDD1, SEMA5A, RPS26, SMYD3, BCAS1, PARD3B, NTN1, STAT1, PTGDS, APP, HUNK, THY1, MAP2, ATP2B4, DMTF1, BEST3, ACAP3, HSPA4, DNAJA4, PLCG2, CAPN7, RIN2, ITM2C, CST3, SEL1L3, ZNF83, ARHGAP5, NUFIP2, CDYL, CALD1, KDM5A, SUGT1, MYT1L, ITM2B, NUDC, SESN3, PTPRZ1, JAM3, BAG3, MAP1A, ARFIP1, XRCC5, ABI1, ADGRG1, CEBPD, ABHD3, ATP5F1B, DNAJB2, PHYHIPL, CCDC88A, PTPN13, ZSWIM6, DYNC1I2, SORCS1, CIT, FKBP5, OPA1, CACNA1D, FXR1, UBE2H, NAV2, IL17RB, MAP2K4, HSPE1, RASSF4, NKAIN4, ASCL1, PHLDA1, SF1, TIMP3, ATP1A2, CCT4, MT1X, H3-3B, FARP2, CADM2, SMOC1, YARS1, AFAP1L2, COBLL1

Column: pnas.2300052120.sd12.xlsx-Microglia-GeneId
Caption: Dataset S12 (XLSX)  Click here for additional data file
Genes (72): POLR2J3, NIBAN1, ARHGAP26, ASB3, RUNX1, MARCHF1, RGS10, GLDN, FMR1, FKBP5, ZBTB16, MICOS10, SSH2, LTC4S, CERT1, FMN1, SLC49A4, MED12L, ZFAND2A, TASOR, BCO2, CX3CR1, CELF2, TXNIP, MRC2, DPYD, SLC1A3, ERC2, CTNND1, MOB4, ELMO1, PWWP3A, RGS1, SPATA6, KIF26B, ITGAX, CD163, TMEM163, KCNMA1, SH3RF3, ACSL1, AOPEP, HMGB1, JAZF1, DOP1A, DENND3, LPAR1, SRGAP1, MRPS28, SLC11A1, CGNL1, CCND3, SMAP2, HSPA1A, LRRC8C, SLC35G2, CCDC200, MSR1, TPTEP2-CSNK1E, SEPTIN7, RELCH, RNF149, HSPA1B, MRTFA, RESF1, DLEU7, DENND11, PALM2AKAP2, ILRUN, TASOR2, GRID2, TBC1D14

Column: pnas.2300052120.sd12.xlsx-Interneuron-GeneId
Caption: Dataset S12 (XLSX)  Click here for additional data file
Genes (288): GPR75-ASB3, FER, P4HA1, CALM1, HSPB1, DGKB, RPS14, HSPA1B, PAX3, RPL13, MYO16, ATP6V0C, SYN3, SIPA1L3, BAG3, SLC5A3, KCNJ6, DLGAP1, ADAM12, TNRC6B, TIMP3, TFDP2, AOPEP, TAFA2, SLC60A2, SYN2, KCNK1, CDH12, HMGB1, ANKRD30BL, BABAM2, RPL41, HSPD1, NMNAT3, STXBP5, MICOS10, ARHGAP32, PCM1, ABTB2, CEP126, RPL26, NKIRAS1, MCC, RORA, MACROD2, ABHD3, RPS15, RPL37A, KIRREL3, MRTFB, EIF1AX, HS6ST3, HSPE1, NBEA, INPP4B, DPP6, CARMIL1, DNAJB1, ANK1, TLE4, MYRFL, ZFPM2, HNRNPA2B1, STIP1, PRNP, METRN, ANO4, ENDOD1, DENND2A, FXR1, RAB11A, PPM1H, RBFOX1, STK10, DNAJB6, C17orf67, ILRUN, CRY1, DIPK1A, CERT1, TLE5, RPL17, PCCA, GRK3, CEMIP, SCLT1, LINC02798, SYNC, RPL12, TNR, TASOR2, CACNA2D3, NOP58, SHROOM3, GABRA2, FGFR2, RPL35, PTPRT, LRRC4C, PRKN, PDE9A, RPS18, XKR4, GRIA4, KIAA0825, CSMD1, SNAP23, MAGI2, SLC38A1, PPFIA2, SCMH1, MYT1L, GABARAPL2, NEDD8, HSP90AA1, TMEM145, PDE10A, EPHA4, ROR1, DNAJA1, NCKAP5, RNASEK, PWWP3A, RPS6, RELCH, FBXL14, CACYBP, CRPPA, ZEB2, CNPY1, EEF1G, SNAP25, CNTNAP5, RPL28, NALCN, HSPA6, RPL8, FGFR1, MORF4L2, SLC35F4, PHKG1, CLSTN2, RPS7, RPL15, DSCAML1, EPHA3, GRIK4, DOP1A, LRFN5, SEZ6L, BEX3, ENOX1, TASOR, ESRRG, CAP2, KCNIP4, AGBL4, FSTL5, HIBCH, RPS27, FGF14, SEPTIN7, ZNF385D, GPHN, FMR1, BCL2, DNAJA4, FAAH2, STXBP5L, CADM2, ATP1B3, SYT9, FILIP1L, ST13, HSPA1A, RPL11, TRHDE, SLC24A3, TPT1, RPL10, GALNT17, FRMD4A, NACA, ETV1, LAMB1, MAP2K6, RPS13, KCNMA1, GRID1, KIF5C, DUSP10, PTGES3, MYRIP, RRAD, TBC1D32, GRIN2B, PHACTR1, VWC2L, MAP3K4, HSPA8, SORCS3, SNCAIP, ITPRID2, ENPP1, GALNTL6, GCNT1, TRAF3IP2, UQCRB, UNC5C, MIB1, RPS21, HSPA4L, ZBTB20, KCNK12, RPS27A, RPLP2, CRLF3, PLCG2, ZBTB16, MOB4, TAFA5, RPL13A, USPL1, MEGF10, CHL1, AHNAK, GPRC5B, RTN4, CHORDC1, UBE3A, SEPTIN11, CFAP299, SELENOW, TTC28, SEPTIN6, SUPT3H, RNF213, AHSA1, FSTL4, FAU, SCN1A, SORBS2, SEL1L3, PDE5A, RHBDL3, SHANK2, EML5, PAXX, ABTB3, DOP1B, DPYSL2, TENT4B, TARS1, DOCK4, CAMK2G, TSTD3P, RPS23, NDUFB8, ADARB2, INSYN2A, GRIK3, OAZ1, RAB3IP, DIPK2A, CRADD, MRTFA, SRGAP3, RPL19, SCGN, KCNQ3, NOS1AP, SOCS2, HSPH1, PKIB, TMEM117, DNAH14, BAG1, LHFPL6, RGS20, HSP90AB1, NPSR1, NXPH1, RPL23A, RPL34, SPRED1, NALF1, NEBL, PKP4
